Source: Rummagene, which extracts columns of genes from supplementary tables. Genes are given as human symbols even where the study used another organism, and not in the table's order.

Genes (6): VIM CFD S100A9 SPRR2A APOD FABP5
Column: 41419_2021_4477_MOESM2_ESM.docx-0-Gene
Caption: 1. All diagnoses of cSCC were verified histologically by a board-certified dermatopathologist (Supplementary Fig. **S1**)  Supplementary information

Paper: PMC8692455
